Source: Rummagene, which extracts columns of genes from supplementary tables. Genes are given as human symbols even where the study used another organism, and not in the table's order.

Genes (19): ARG1, CXCL11, IFI44, IFI44L, IFIH1, IFIT1, IFIT3, ILF2, ISG15, LMNA, LYAR, NCF1, PSMB10, RCVRN, RFX5, S100A7, SAG, SUMO1, TLR3
Column: biomolecules-15-00288.nxml-Table_1-Gene_Name

Genes (11): CAT, CD63, CTSF, IL1RAP, ITGA2, ITGAV, ITGB5, MMP19, MRC2, SERPINB1, THBS1
Column: biomolecules-15-00288.nxml-Table_2-Gene_Name

Paper: PMC11853277
